Paper: PMC13687211
Gene lists read by software from the paper's tables and supplementary files (Rummagene). Names were converted to human gene symbols, whatever the organism studied; row order is not kept.

Column: v1.xml-Table_1-Gene_symbol
Genes (9): ACAN, SOX9, FGF2, MMP3, GAPDH, COL10A1, RUNX2, ADAMTS5, BGLAP
